Gene lists read by software from the paper's tables and supplementary files (Rummagene). Names were converted to human gene symbols, whatever the organism studied; row order is not kept.

Genes (839): CNTLN, PLOD1, AK1, TXNL1, PGK1, FABP3, PTGS1, EIF6, GSTO1, ILF2, RPS23, ARL1, SURF4, RPL7A, IMPDH1, PMVK, PAIP1, PDCD6, TMEM33, FAU, DBI, AKR1B1, PTGES2, P3H1, CDC37, RPL5, HNRNPA3, HNRNPF, HSPD1, DDOST, IQGAP1, PSPH, NCLN, CLU, PSME3, RPL4, CTPS1, OLA1, SNRPD3, GMPS, PSMD6, CDK6, TMSB10, CYC1, RPL29, SFN, SULT1A1, UBA5, PSMC1, TFG, OGFR, CCT4, IDH1, SGTA, CCT6A, SFPQ, TFRC, VAPB, UBA1, P4HA2, EEF1A2, GNG12, PSMD13, GNAI3, TAGLN2, RPS16, TMX3, CSRP1, STRAP, CD44, SLC16A1, PRDX5, ALDOC, TUBB, PNPO, RHOA, MATR3, GBA1, ADPRS, XPNPEP1, CAND1, TTC1, PCNA, TNPO1, LASP1, PTGFRN, P4HB, DPP3, HMGCS1, GFUS, PTPA, ACO1, RAP1B, APMAP, CARS1, TWF1, PRKCSH, RACK1, YWHAE, RPL19, LMAN2, PFN2, YARS1, RO60, RPS27, ILF3, APEH, HNRNPU, DCPS, VDAC2, BCAP31, RAD23B, YWHAG, ANP32A, PSMA5, RPL15, PAFAH1B3, SLC43A3, UBA3, PRDX6, COX4I1, RARS1, LPCAT1, ERO1A, KRT2, PTGR1, NIBAN2, TYMP, CANX, RPL11, PPIA, PARK7, PFAS, SRM, THOP1, HMGB1, ATP6V1D, NUCLEOLIN, SPTBN1, PNP, RPL34, CCT2, RPS17, LGALS1, RPS15A, PLXNB2, MAT2B, TKFC, SNRPA, PPIB, HDDC2, RPS12, RPL27, RPS21, GAPDH, ME1, CKAP4, VCP, CRK, RPSA, GOT2, ASS1, TUBB4B, ENO2, EEF1B2, RALA, RPL35A, BCCIP, RAE1, H1-5, DHFR, PEBP1, UAP1, VAMP2, BLMH, RPS20, TSNAX, SRSF2, RAB14, RPL24, PFN1, NSUN2, ELOB, PGAM1, DUT, AKR1C3, CYB5R3, REXO2, IPO9, COPS2, NRAS, TXN, PSMC3, IST1, COMT, DDB1, NSFL1C, IDE, TYMS, ENO1, BSG, RAB1B, TXNDC17, ENO3, MAPRE1, SERPINH1, CAPN1, ANXA11, UCHL5, UBE2H, PCBP2, HSP90AA1, ATIC, KCTD12, RPL21, PSMD3, RPL18, DDT, PGM1, HNRNPD, PGLS, LSS, NQO2, MYDGF, RPL23, H1-2, PGD, PDCD5, RPS18, MYG1, PSMD4, PPAT, HM13, LIMA1, CCT5, PFDN5, RANBP1, EEF1G, HSPB1, RPL26, RPL14, PCBP1, NASP, TPI1, NPEPPS, FKBP4, GLO1, NUDT1, UMPS, RPS6, PITPNA, YWHAZ, CAP2, EEF2, GAA, UGP2, NACA, UBE2V1, VDAC1, RPL22, STK26, NAE1, CDC123, ATP2B1, SDF4, NHERF1, PSMB2, CMC1, RPL8, RPS11, MSN, CRTAP, HSPA13, RCC2, ITGA5, DEK, NUTF2, ERP44, PPA1, GOT1, ATP5F1B, MUC13, HSPA1B, ERGIC1, EGFR, ATP5F1A, S100A11, DDX39B, EIF4A1, ETF1, UCHL3, CBR1, CAPN2, AHCY, PDCD6IP, WARS1, KRT1, KRT10, EFHD2, YWHAB, PDIA6, ANXA2, AHSA1, OTUB1, PRPS1, TKT, TIMM50, FTO, SETD7, FOLR1, SSR4, HSPA8, COX5A, RDX, AARS1, CHMP4B, PSMC4, TWF2, S100A10, PSMB1, EIF4B, NANS, RPL10A, SERBP1, HNRNPC, PPID, SCAMP3, COPE, ALDH7A1, PPP2CA, SLC25A11, MCAM, TPD52L2, NAA50, BASP1, PSME2, RPL13, SLC2A1, PKM, S100A4, TSPO, RPL3, NUDT5, ARL3, PLS3, HMBS, AKR1A1, MAT2A, PGRMC1, SLC25A22, VAPA, CAP1, RPN2, SSB, CKB, DHX15, LDHB, NUCB1, DHPS, RPL13A, PLIN3, RPS3A, UGGT1, ACLY, COPS4, TMED7-TICAM2, EIF1AX, CSNK2A1, RPS4X, EBP, GSS, SELENBP1, ALDH9A1, DAG1, EIF3H, RBMX, FTH1, NAMPT, TMED10, CDV3, HINT1, UBE2N, PABPC1, ANXA1, NTMT1, LMAN1, CAPNS1, HNRNPA2B1, NAPRT, ACTN4, GARS1, BTF3, PDIA3, VPS35, SUB1, ATP6V1E1, PODXL, ADH5, PSMD12, TMEM43, BAG6, ALDOA, PSMA6, NIF3L1, MARCKS, ANXA5, PSMA2, HEXA, MAPK1, AGK, SAE1, KRT9, GSTM3, GANAB, SKP1, EEF1D, PA2G4, EIF3F, HSPA9, TXNDC5, GDI1, PFDN1, GALM, FDPS, IDI1, FEN1, UBB, RAB21, AMPD2, PSMD1, ATP6V1A, RPS13, PSAT1, RRM1, MYL6, ST13, ADI1, RPL30, APRT, PABPC4, TOMM70, RPL28, DNPH1, MTPN, GSPT1, ATP6V1B2, ADA, ALPL, GART, PUS7, CBX3, TRAPPC3, PGRMC2, ATP1A1, H1-4, CYB5A, IMPDH2, PSMB6, TALDO1, CAPZA2, TCP1, WDR44, SND1, TMED9, G3BP1, CACYBP, PSMB4, SNRPN, HTATIP2, NAP1L1, CAPZA1, MDH1, EPRS1, GNAS, PBK, HPRT1, GDI2, ALPP, PPME1, RTN4, TXNDC12, PSME1, EHD1, SNX2, SSBP1, P4HA1, ERP29, FLNA, HMOX2, SOD1, RPS14, PGM3, DPYSL2, PFDN2, NAA15, PLOD3, RPL10, GMDS, CDC42, PAK2, ATP1B1, ALPI, SLC25A5, CMPK1, PSMA3, CCT7, UBXN1, NCEH1, PARP1, HSP90B1, CAPG, PRDX4, ACTBL2, PSMD8, TOMM40, SLC25A6, EIF2B1, PTGES3, LAMTOR1, HUWE1, CAST, DNAJB11, CFL1, FAM162A, NRDC, ACY1, RAC1, FUS, PIR, SCRN1, JPT2, JMJD6, RAB18, SERPINB6, YBX1, ITPA, PRDX2, SERPINB1, CNPY3, CALU, CTSZ, TPT1, FLNB, G6PD, GPX8, PSMC5, FASN, HIKESHI, CHORDC1, PCYOX1, JPT1, HSPA4, HARS1, ACSL3, AHNAK, PCBD1, PSMB7, PSMA1, RPS2, BZW2, PGP, TPM4, ANP32E, SLC25A24, ATP5PO, RNPEP, PPP5C, FAM114A1, UBE2K, EDF1, NAXE, MVD, EIF3J, IPO5, RPL17, RPS19, RPL35, LRPAP1, ACOT7, PACSIN3, MT-CO2, PDIA4, GLB1, IRGQ, UGDH, PSMB5, QNG1, GNB1, PAFAH1B2, GSTP1, RAB8A, MANF, POGLUT3, RAB11A, PSMC2, CCT3, MRI1, YWHAH, RPL6, CTH, NLN, POLR2H, CDK4, VAT1, PRSS21, ADK, HSPH1, RALB, MIF, HEXB, PPM1G, CYRIB, RAB6A, RPL36, QSOX2, AEBP2, PRRC1, NME1-NME2, RPS25, PSMD11, ACTN1, RPL23A, ARF1, NAP1L4, SLC7A5, EIF2S3, PITPNB, ACTR3, USP14, TAPBP, BLVRB, RPS3, NDRG1, UBE2I, KPNA2, TBCA, NSDHL, RPS8, MTCH2, H2AC6, EIF3B, SUMO2, CALD1, KRT14, PCSK9, CAT, PPP2R2A, RPS9, EIF4G1, MAP2K2, UBE2L3, CLIC1, GLOD4, EIF5A2, PDLIM1, CRIP1, FAF2, PHGDH, PRDX1, EPHX1, COPS6, RPE, SCARB1, HYOU1, GSR, HSPA4L, RNH1, TOR1AIP2, ELOC, SOD2, PSMD5, OGA, UQCRC2, LTA4H, STMN1, CDA, REEP5, PSMB3, POFUT1, UBA2, PPP2R1A, COX5B, PPP1R7, STIP1, COLGALT1, HNRNPK, RPL12, SRPRB, EIF2S1, LRRC59, RPL18A, SLC3A2, HNRNPM, HEBP1, ANXA7, DSTN, YWHAQ, HNRNPAB, SARS1, PSAP, PDCD4, MDH2, RPS28, SUMF2, PDXK, UBE2R2, TPM3, GPI, CAPZB, USP5, COX6C, ADPGK, SFXN1, TGFBI, GLG1, APEX1, RPLP0, PSMA7, SLC25A1, LMNA, MESD, RCN2, CSE1L, PSMA4, FOXK1, LDHA, NPM1, COTL1, TXNRD1, EIF4H, RAB7A, UBQLN2, CYCS, KPNB1, GALE, CSTB, CAVIN1, HNRNPL, HSPE1, RPS7, LGALS3, TARS1, RCN1, STOM, RPL27A, ATP1B3, FSCN1, RBBP4, NQO1, SLC25A10, CNPY2, HSP90AB1, NUDC, ACTA1, POR, PGM2, ANP32B, GRN, PSMC6, MAP4, RAB2A, AK2, RPS5, ANXA6, RAB5C, PLOD2, EIF4E, FKBP10, MCM6, ACTL6A, CISD1, GNAI2, LRP1, ATP6AP1, GLA, CDK1, XRCC6, RPS15, ITGB1, FLYWCH2, L1CAM, VCL, SARNP, RPL7, TSN, QPRT, SET, PSMD2, RPN1, HSPA5, IPO7, PTBP1, CORO1C, KARS1, FBXO2, ANXA3, MTHFD1, SCCPDH, RPL9, KPNA3, RBBP7, PAICS, SYNCRIP, TMED2, RAB9A, RPL32, GDA, EIF2S2, TMED5, AGTRAP, ATL3, PSMD7, RAN, CYB5B, FBXO22, GPX1, SNRPD1, DDAH2, UBA6, TBC1D13, RPS10, ACTG1, IL18, CAPRIN1, GSDME, DCTPP1, HDGF, CALR, GPD2, CCT8, HNRNPR, DFFA, HPDL, RCN3, EZR, HNRNPA1, ARHGAP1, ARHGDIA, TPD52
Column: LSA-2021-01139_TableS2.xls-HOTAIR-2-Protein_Name

Genes (849): HMBS, CD44, HEXA, TMED9, RPL7, S100A11, RRAGC, RPL27A, H2BC14, RPS4X, NCEH1, RARS1, PPIA, SERBP1, CHMP4B, GALM, RRM1, RPL22, FLYWCH2, PARK7, PAFAH1B2, UGGT1, CMC1, NQO2, ANXA7, TKT, PRDX5, OSGEP, RPS27, CTSA, MYOF, PTBP1, PCYOX1, RUVBL1, GSR, PACSIN3, FLNA, FAM114A1, UCHL3, KRT10, PSMC3, HPRT1, PSMD13, RPS17, LAMTOR1, LSS, CAT, FAH, EIF2B1, GPX1, MTA2, STRAP, YWHAQ, CAP1, PSMB5, RPS9, RANBP3, GOT2, VASP, P4HA2, MAT2A, TXNDC17, ATP6V1A, FSCN1, SDF4, PLS3, SLC25A5, UGDH, RAB35, DUT, CMPK1, TAPBP, TARS1, SSR4, CRK, DBI, ADO, CAST, RPL28, RPS5, PSMC6, VCL, DDB1, NME1-NME2, MARCKS, NUTF2, ADPGK, PTGR1, DPYSL2, RAB6A, CAPZB, CKB, STMN1, TUBA1B, TPI1, RPS20, DDOST, CAPZA2, KPNA6, ATP1A1, MAP2K1, RPL7A, S100A6, UBE2K, PUS7, PON2, PTGFRN, ASS1, HYOU1, SLC25A11, EGFR, RAB1A, UBA2, UBXN1, TPD52, WDR44, PRRC1, CDK4, CAPZA1, PABPC1, H2BC21, RPL18, RPL4, DYRK4, MYG1, NANS, CARS1, LMAN1, BLMH, CALR, CAND1, PDIA5, PSMD5, RAB10, PNP, CTH, RAP1B, LDHAL6A, ALPI, COX5B, RPL6, RHOG, TM9SF2, ERO1A, COPE, EIF2S2, GAPDH, LRPAP1, PPID, ALPL, P4HA1, PSMB2, RPS23, CSRP1, SELENBP1, SERPINH1, EIF4H, PSMD2, ARHGDIA, PSMB6, ATP1B1, QSOX2, CNPY3, EIF3C, ACTA1, SSB, USP14, RPL36, RAB1B, SLC25A24, CSTB, TCP1, RPS15, ELOC, RPS10, UGP2, PGRMC1, NASP, ERP44, PDIA4, SCRN1, CYB5R3, PCNA, ENO1, PFKP, HNRNPC, HM13, TWF1, PSMC5, NAPRT, ADPRS, MSN, MTCH2, YARS1, GOT1, CFL2, ITGB1, TBCA, YWHAH, PGLS, RPL32, BUB3, DNPH1, HSP90AB1, RAP2B, AHNAK, EIF3F, EIF5A2, PLOD3, ACADVL, NUDT2, PFKM, PGRMC2, VCP, GSTO1, SAE1, MUC13, GSDME, OLA1, RPN2, DDAH2, TMX3, IDH1, CORO1B, NSFL1C, LAMTOR3, RDX, LRP1, ETF1, STIP1, BLVRB, HARS1, CISD1, CDC37, PGM2, DDT, POR, TFG, ACTN1, PNPO, NAA50, MYO1C, TBC1D13, LMNA, SND1, FTH1, BASP1, NRAS, CAVIN1, S100A10, TMEM33, TWF2, RPS2, MYDGF, RCN2, SLC25A22, RPL35A, S100A4, CCT6A, HMGCS1, FAU, CCT8, EIF4B, HMOX2, ST13, PARP1, PSMD3, G3BP1, HLA-A, NLN, TMEM263, PCBP2, VDAC1, CLNS1A, HIKESHI, HEBP1, HNRNPA3, CACYBP, PSMA5, RCN1, GANAB, RO60, PDCD6IP, PSMC1, CTPS1, TXNRD1, PSMD4, PFN1, PCBD1, PGM1, DCPS, IMPDH1, SPCS2, FKBP1A, PSME2, RPS19, PTPA, MDH1, RPL10, RPL11, RPL3, FAM162A, RPL26, PRDX4, VDAC2, GRHPR, CDC42, ANXA4, MPC2, UBE2H, ILF3, LDHB, CLIC1, NUDT1, SLC16A1, PHGDH, LPCAT1, ALDH9A1, LTA4H, TAGLN2, RAN, ENO3, PA2G4, ADH5, PSMD1, VPS26A, PRSS21, RPS16, RAB14, HNRNPM, NIBAN2, NAP1L4, TOR1AIP2, HDGF, XRCC6, SFXN1, AARS1, PPAT, GFUS, PSME3, HNRNPR, PPP2R2A, CCT5, SNRPN, FDPS, TMCO1, PSMB3, SNRPD1, RPL23A, RPL37A, NDRG1, SUMF2, CYB5B, RPL13, CCT3, RPS7, LDHA, PFDN5, DDX3X, PSMB7, SCAMP3, UBE2V1, HSP90B1, EIF6, NACA, PPP6R3, SFN, GPD2, GALE, CAPN1, NUDC, HSPA5, WARS1, RPL15, SARNP, DAGLB, H2AC6, PPIC, PSMA2, KCTD12, SCARB1, ANXA6, ELOB, ARF4, PSMA7, YBX1, PSPH, HSPA4, ACO1, TXNDC12, HMGB1, GSPT1, NAA15, FOXK1, SFPQ, GLG1, KPNB1, TRIP13, PMVK, CANX, SF3B3, PSAT1, RHOA, PPIB, STK26, RBMX, RPL24, PPP2R1A, GDA, IGF2R, ATL3, ANP32A, COX4I1, ACOT7, VPS35, SOD2, ANP32B, LIMA1, ADI1, CYCS, RPL12, PRKCSH, PDIA6, EEF1A2, ALDOC, PKM, RPL19, SLC43A3, PITPNB, GNAI3, UBE2I, HNRNPH1, AGK, RPL8, EIF3B, RPSA, IPO9, PSMD11, CTTN, RAB2A, IDE, EIF3A, CALD1, NAXE, EZR, CNDP2, GSS, EFHD2, SUB1, GDI2, PSMD8, RBBP7, PSMA3, RPS12, YWHAE, CLU, PSMA1, NPEPPS, THOP1, SOD1, YWHAG, NRDC, AGTRAP, RPL14, POFUT1, RPLP0, RPS25, RPL34, HNRNPF, SERPINB1, TXN, PGP, TRAPPC3, COLGALT1, VAT1, AKR1A1, RAD23B, PDCD10, POTEE, PPM1G, SERPINB6, PPP2CA, PODXL, IQGAP1, KPNA2, ADK, DHFR, SLC3A2, SLC7A5, RPS14, UBE2N, SCCPDH, PLOD2, UBA1, FKBP10, HSP90AA1, SMARCC1, RPL10A, UBA3, NAMPT, ARL1, PSMD6, RTN4, RALB, SARS1, ANP32E, TYMP, VAPB, ATP5F1B, SNX2, SHMT2, CPS1, CCT4, SET, CALU, CERS2, CDK1, KRT2, PCBP1, RNH1, PRMT1, CLTC, PTGES3, DSTN, CCT7, RANBP1, TXNDC5, RACK1, FUS, ANXA5, IPO5, COPS4, ATP2B1, CORO1C, RAB7A, ITGA5, CASTOR1, GSTP1, G6PD, OTUB1, NSUN2, SRPRB, PTGS1, CPPED1, CBS, CAPG, PPME1, APMAP, TUBA1C, NUCLEOLIN, WDR1, P3H1, IMPDH2, DBN1, DEK, AHCY, SYNCRIP, PRDX2, IRGQ, TMSB10, QPRT, GLO1, OGA, KRT9, EEF1D, GOLIM4, FBXO2, PSMD12, MAT2B, PAK2, RBBP4, TOMM70, HEXB, PLIN3, SLC1A5, CHORDC1, PGD, RAB18, CSPG4, MTHFD1, ADSS2, EPRS1, SGTA, SLC25A10, FLNB, TFRC, PDIA3, SETD7, FOLR1, RALA, COX5A, GART, RPL21, CSE1L, LGALS3, PDXK, PAICS, PSMB1, RPL9, PITPNA, GSTM3, USP5, BTF3, NQO1, PPP5C, GBA1, EEF1G, ATP2A2, SIGMAR1, HNRNPK, BZW1, CBR1, CRYZ, DNAJC3, NUCB1, MT-CO2, COTL1, UCHL5, GNAS, ATP6V0A1, NSDHL, NPM1, RAB21, PSMB4, GARS1, HSPA8, PPA1, GPX8, LASP1, DPP3, HTATIP2, PSMA4, TMX1, TSN, FAF1, GNB1, MYL6, TMEM43, STOM, VBP1, SRM, PSME1, RPRD1B, PEBP1, TMED7-TICAM2, EIF2S3, ARL3, HNRNPD, ILF2, PFDN2, ZMPSTE24, MIF, RPS13, MAPRE1, RAC1, MAP4, UMPS, ANXA1, P4HB, VAMP8, TALDO1, RAB11A, RPS11, PFN2, FKBP4, IMPA1, QNG1, CDK6, MVD, EIF4G1, TPM3, ME1, TSNAX, MDH2, SBDS, COMT, NHERF1, EHD1, CPNE1, XPNPEP1, JPT2, ABCF1, RPL13A, RPL18A, ALDH7A1, HSPE1, ATIC, EIF4A3, VAPA, REXO2, ERP29, MYH10, SDHA, ACSL3, HUWE1, BSG, RPS3, HSPH1, ATP5F1A, RNPEP, UAP1, PIR, PSMD7, HNRNPU, CYRIB, PGAM1, AK2, EIF2S1, ETFB, ABCE1, CNPY2, REEP5, RPS3A, SLC25A3, HSPA4L, BCAP31, TPD52L2, YWHAZ, MATR3, EIF3K, L1CAM, SMC3, PLOD1, MAP2K2, RPL30, RPL35, SLC16A3, KRT14, ANXA3, HNRNPA1, SLC2A1, RPL5, CAPN2, EPHX1, SULT1A1, HSPA1B, RPL23, TOMM40, SQSTM1, PABPC4, NIF3L1, PSMC2, ANXA11, ERGIC1, H1-5, UBA5, ATP6AP1, RHOC, PRDX1, PSMA6, PSMC4, NAE1, ACTL6A, HDDC2, RPS8, MANF, AKR1B1, CCT2, DHPS, EEF2, HSPA9, PTGES2, CAPRIN1, HSPD1, CBX3, HSPB1, RPS18, AK1, LGALS1, RUVBL2, PFAS, NTMT1, RPS6, APEH, RPS24, TNPO1, FKBP9, IL18, ACLY, UBA6, AHSA1, CRTAP, EIF3J, ALDOA, APRT, TUBB4B, HNRNPA2B1, MCAM, RPL27, DAD1, RPS27A, TMED10, TPT1, PPP6C, TSPO, NUDT5, GPI, TKFC, DFFA, FASN, RPS21, KRT1, IPO7, RPL38, HSPBP1, MESD, PGK1, ELAVL1, GNAI2, ITGAV, LRRC59, MCM6, GNB2, NAP1L1, RCC2, ALPP, ARF1, GMPS, SLC25A6, KARS1, RPN1, RPL29, RPL17, ATP1B3, ENO2, APEX1, RAB5C, CDC123, PRDX6, CFL1, GMDS, CDA, FEN1, FTO, YWHAB, DHX15, EIF4A1, ACY1, BCL2L13, LMAN2, TXNL1, UQCRC1, ACTN4, DAG1, CAPNS1, GDI1, FBXO22, TUBB, ANXA2
Column: LSA-2021-01139_TableS2.xls-HOTAIR-3-Protein_Name

Genes (28): RPL8, LDHB, KRT14, ALB, HSP90AB1, KRT4, GAPDH, RPL28, RPL27A, RPL13, UBB, RPL19, KRT5, HSP90B1, HDGF, DCD, RPL29, KRT9, ACTB, LDHA, KRT16, TPI1, KRT1, P4HB, KRT10, HSPA8, SOD1, KPRP
Column: LSA-2021-01139_TableS2.xls-RNase_A-1-Protein_Name

Genes (274): GNAS, ALB, EEF1A2, CLIC1, ACTN4, EEF1G, CCT3, NUDT5, FLNA, LDHA, PGP, MSN, STIP1, GSTP1, PSMD2, EPRS1, TARS1, TUBB, TFRC, ALPP, TUBB4B, SLC3A2, UAP1, HPRT1, HSPA1B, KRT5, RPL31, PRDX4, RAB5C, L1CAM, CACYBP, APMAP, PSMB6, PDIA3, IPO5, CALR, HMGCS1, FSCN1, NPM1, HSPH1, PPA1, RPL32, KRT1, PSMA7, PABPC1, RPL29, SERPINB6, ATP5F1A, PNP, NAXE, RPS27L, RPL4, PKM, CTH, RPN1, YWHAZ, RPL18, NME2, GARS1, RPL24, PLOD3, RAB7A, RAB1A, SLC25A3, APRT, TWF1, RPSA, MDH2, HNRNPA2B1, SOD1, CCT4, GSTM3, BSG, GSTO1, RPL7A, FKBP4, LDHB, PSMB5, APEH, PFAS, COLGALT1, HRNR, DDB1, UBA1, MIF, IQGAP1, PDIA4, ASS1, HSP90AA1, IL18, VCP, HDGF, NPEPPS, P4HB, TALDO1, WDR1, RPL10, PFN1, HSP90B1, ANXA2, CCT8, ANP32A, PHGDH, DPP3, RANBP1, FDPS, KRT14, UBB, RPS14, CHORDC1, NAPRT, HSPA4, MYOF, RPL21, HMGB1, ENO1, YWHAG, GDI2, RPL23A, UGP2, PGK1, SCCPDH, H1-4, KRT9, TXNDC5, TAGLN2, CFL1, PCNA, PRDX6, RPL27, LGALS3, RPL8, EIF6, RPS20, RPL3, SERPINH1, PCBP1, RPS3, H2BC21, EIF2S1, STOM, PSMA6, TXNRD1, IMPDH2, RPS7, RPL19, GOT1, SLC25A11, HUWE1, PRDX1, CANX, H1-5, RAC1, ATP6V1A, GDA, ALDOA, H3-3B, VDAC2, PGAM1, RPS9, SET, PSMA2, NCEH1, ERP29, PGRMC1, SUMF2, AARS1, RPL5, RPL26, PSAT1, FOLR1, SRM, EIF4A1, SLC25A6, ERP44, TPI1, SLC25A5, ITGB1, RAN, RNPEP, GANAB, SLC7A5, RPS8, BLMH, RPL7, YWHAB, ATIC, NIBAN2, RPL13, PPIB, ANXA1, FKBP10, HYOU1, PGRMC2, ANXA5, KRT10, RPS4X, HNRNPC, ACTN1, DSTN, FAU, UGGT1, HSPB1, HSP90AB1, GART, MAP4, ATP2B1, RAB6A, HSPA5, HSPA8, PSMA1, PTGES3, PSMC2, LTA4H, MANF, CAP1, MTCH2, RPL28, CHMP4B, FASN, TMEM109, PPP2R1A, HSPA4L, KPNB1, KRT16, YWHAQ, SFN, COTL1, RPL27A, STMN1, VCL, MDH1, P4HA1, RPL35, HNRNPU, KPNA2, PPIA, SNRNP70, VDAC1, TKT, UBA2, ATP1A1, MAT2A, SFXN1, SFPQ, RPL6, PLS3, WARS1, EEF2, H2AC14, GSR, PSMA5, SCAMP3, UGDH, ERO1A, G6PD, CAPN1, DUT, XPNPEP1, PDIA6, FTH1, VAT1, RPS11, YWHAE, GAPDH, PRKCSH, GRN, TUBA1B, ALPL, RPL14, GPI, CAPZB, RPS23, RPS2
Column: LSA-2021-01139_TableS2.xls-RNase_A-2-Protein_Name

Genes (75): ENO1, SLC3A2, P4HB, EEF2, TFRC, CFL1, RPL19, HSP90B1, H3-3B, TAGLN2, KRT2, PFN1, SFXN1, SLC25A5, RPL6, KRT9, HSPA4, RPL29, NPM1, TPI1, PPIB, VAT1, RPL27A, PRDX6, ALB, APRT, PRDX1, ACTN4, PDIA3, ANXA5, H2BC13, KPRP, RPL18, ALPG, HSP90AA1, LDHB, GOT1, PPIA, KRT10, KRT5, MDH1, YWHAG, PDIA4, RPL26, RPL4, TUBB4B, PCNA, CALR, PGK1, GAPDH, HSP90AB1, SOD1, PLS3, SET, KRT14, ATP1A1, RPL13, TUBA1C, LDHA, TUBB, KRT16, ALDOA, PDIA6, HSPA8, UBB, EEF1A1, ANXA2, HDGF, HYOU1, UBA1, HSPA5, KRT1, YWHAE, YWHAZ, ANXA3
Column: LSA-2021-01139_TableS2.xls-RNase_A-3-Protein_Name

Genes (24): RPL29, LDHA, SOD1, RPL8, RPL19, HSP90AB1, TPI1, HPRT1, PDIA6, RPL28, DCD, ENO1, LDHB, ACTB, HDGF, KRT10, ALB, KRT5, HSP90B1, KRT1, RPL13, GAPDH, KRT9, HSPA5
Column: LSA-2021-01139_TableS2.xls-NP-1-Protein_Name

Genes (110): G6PD, CALR, ATP5F1A, VCP, NAPRT, NIF3L1, PRDX1, RPL19, GLG1, HSPA8, SFN, TPI1, HSPA4, KRT14, KRT2, GAPDH, TARS1, SOD1, HMGB1, HSP90AB1, GDA, SLC25A3, PGK1, VCL, UBC, HDGF, ANXA3, HPRT1, ALDOA, RPL28, PFN1, ANXA5, GOT1, YWHAZ, ALPG, APRT, PPA1, KRT5, VAT1, IL18, RPL4, SLC25A5, RPS14, ANXA2, RPL31, KRT10, CLIC1, TFRC, EEF1A1, H3-3B, PSMB6, RAN, UBA1, LGALS3, SFXN1, RPL29, ENO1, GANAB, ALB, FTH1, YWHAQ, LDHB, H2BC13, RAB7A, PGAM1, SUB1, PRKCSH, PRDX6, DUT, MIF, APEH, P4HB, YWHAG, ACTB, GSTP1, DCD, KRT1, PDIA4, LDHA, RPL13, SNRNP70, HSP90AA1, RPL6, PPIB, TALDO1, NME1, EEF2, YWHAE, RPL26, TUBA1C, ACTN4, RPL27A, CFL1, ATP1A1, PDIA6, HSP90B1, DSTN, PPIA, PSMA6, HSPA5, PCNA, YWHAB, STOM, KRT9, RPL8, PDIA3, TKT, ERP29, MDH1, PFAS
Column: LSA-2021-01139_TableS2.xls-NP-2-Protein_Name

Genes (66): MDH1, PDIA3, STMN1, KRT14, PRSS1, KRT1, ALDOA, HSP90AA1, HSPA8, HSP90AB1, RPL13, GAPDH, LDHB, STOM, SNRNP70, RPL6, ENO1, HSP90B1, TUBA1C, YWHAG, VAT1, LDHA, HSPA5, GDA, PPIA, TARS1, RPL19, MIF, PFN1, UBB, DCD, HDGF, YWHAE, TFRC, KRT5, SOD1, RPL28, KRT9, KRT77, APRT, H3-3B, RPL29, HSPA1L, KRT16, LYZ, PDIA6, NIF3L1, SET, PRDX6, KPRP, TPI1, ATP1A1, SLC3A2, ALB, RPL27A, KRT10, H2BC9, ALPG, NPM1, PDIA4, UBA1, CFL1, PCNA, RPL18, VCP, HPRT1
Column: LSA-2021-01139_TableS2.xls-NP-3-Protein_Name

Genes (205): RAB1B, PARK7, PSMB3, TPM3, ILF3, NAP1L1, IMPDH1, RHOA, UBE2I, PLIN3, UBA6, ACAA1, GPX1, RPS21, HEBP1, EZR, RPL5, CRTAP, UBA5, TMX3, RCN1, NASP, RAB14, RPS9, G3BP1, APMAP, BTAF1, FOXK1, LMAN2, CNPY3, NAA15, HMBS, RTN4, STK26, HEXB, PTBP1, BTF3, SRPRB, P4HA2, RO60, ALDOC, PTGES2, NQO1, MESD, GBA1, VAPB, UMPS, RBBP4, PTGR1, SNRPN, FAM162A, GPD2, PLOD2, TAPBP, MYDGF, PDXK, HNRNPA1, TNPO1, DNPH1, CMPK1, PEBP1, SARNP, COMT, TSNAX, MVD, PRDX5, CD44, PITPNB, UBE2N, LASP1, SNRPD1, MT-CO2, DCPS, ACY1, ABCD2, PSME2, RALA, TSPO, PGM1, RPL27A, ACLY, CDK1, MT-CYB, PPME1, TXNL1, ADPGK, PARP1, ACTN1, LIMA1, EIF4G1, HEXA, CDC42, XRCC6, SAE1, CDC37, NRDC, AHCY, SND1, CDK6, NUCB1, CAPG, COX5A, TMED9, SGTA, CSE1L, PSMD5, DHX15, RPL28, RAB21, P3H1, VAPA, NME1, FBXO2, PSPH, ARF1, PPP2R1A, STRAP, RPN1, ACSL3, FDPS, PNPO, PRDX1, FTH1, GNAI3, ADH5, PLOD3, CBX3, ARL3, PGM2, RAB11A, CNPY2, SYK, THOP1, UBE2K, IPO7, PSMD7, SULT1A1, IPO9, EIF4B, ACOT7, EIF3B, PA2G4, GSS, TPT1, GALM, PSMD8, FTO, RPL18A, CCT6A, DFFA, ADK, CTPS1, FBXO22, EIF3J, COX5B, HNRNPD, REEP5, ARHGDIA, RAB2A, PSME1, PSMD13, DEK, ANXA6, UCHL3, AHSA1, PITPNA, DDOST, PRDX2, NSUN2, BASP1, CALU, GSPT1, SLC25A10, MCAM, GNAI2, PAK2, CYCS, PPM1G, RAB7A, ANXA7, RPL18, RBBP7, VPS35, ALDH7A1, TPD52, CARS1, HARS1, CAND1, AGTRAP, ANP32A, RPN2, PSMD3, TMED7, PODXL, PAICS, YBX1, TOMM40, ILF2, VDAC1, TYMP, EIF5A2, TSN, PLOD1, BLVRB, RPL30
Column: LSA-2021-01139_TableS5.xls-Sheet2-Unnamed_2

Genes (174): TMED7, CRTAP, HEXA, ACSL3, RAB7A, BTAF1, RPL30, UBA5, PSMB3, FTO, DEK, SULT1A1, GNAI2, TPT1, FTH1, RPS21, UCHL3, MT-CO2, PLOD3, SND1, ARF1, NQO1, G3BP1, SNRPD1, RTN4, STRAP, PTBP1, PTGR1, TYMP, SAE1, RAB11A, UBE2I, GALM, PRDX5, SARNP, CAND1, DFFA, CTPS1, THOP1, FBXO22, CYCS, LMAN2, PSME1, TPM3, RPL5, FAM162A, IPO7, FOXK1, RPL18, RHOA, NAP1L1, RPN2, MVD, TSPO, UBE2N, RPL28, PGM1, ILF2, HARS1, PPP2R1A, PGM2, CDK1, PPME1, STK26, PAICS, ANXA6, VDAC1, TAPBP, PLOD2, RPL27A, PRDX2, TOMM40, NSUN2, IMPDH1, ACTN1, PPM1G, PEBP1, ACAA1, DDOST, GBA1, SLC25A10, GSPT1, PODXL, NME1, TMX3, AGTRAP, RAB14, FBXO2, ARHGDIA, YBX1, UBE2K, EIF4B, GPX1, HMBS, EZR, CSE1L, ACY1, PSMD3, CDC37, PRDX1, RO60, EIF3B, TMED9, ILF3, EIF5A2, RAB1B, CDC42, PSME2, RAB2A, SNRPN, P4HA2, PITPNB, CALU, REEP5, CMPK1, ANXA7, HNRNPA1, PSMD13, P3H1, EIF3J, MT-CYB, RBBP4, NAA15, PTGES2, TSN, UBA6, SYK, EIF4G1, TPD52, RPN1, NRDC, ACLY, COX5A, VPS35, COMT, PSPH, CDK6, BTF3, CNPY3, TXNL1, TSNAX, DHX15, GPD2, VAPA, LIMA1, COX5B, ACOT7, XRCC6, PARP1, PSMD8, PAK2, PARK7, PA2G4, RPS9, HEXB, RBBP7, ALDH7A1, PDXK, CARS1, IPO9, ANP32A, TNPO1, ADK, GNAI3, ADPGK, SRPRB, CD44, CCT6A, PSMD7, HNRNPD, VAPB, SGTA, NUCB1, FDPS
Column: LSA-2021-01139_TableS4.xls-Sheet1-S4_Table_Protein-protein_interaction_information_of_the_identified_HOTAIR-interacting_proteins

Genes (173): RAB14, UBE2K, PAICS, RPL5, CSE1L, PSMD7, RALA, RPL28, VPS35, COMT, MCAM, DNPH1, PSMD5, UBA6, GNAI3, PRDX5, PRDX2, CAPG, PITPNA, MYDGF, YBX1, CARS1, NME1, AHCY, RAB21, PA2G4, UCHL3, MVD, RPL30, PTGES2, VAPA, FBXO2, PSMD8, PARP1, BASP1, ADK, IPO7, PODXL, NSUN2, EZR, PGM1, RBBP7, GNAI2, IPO9, ABCD2, PNPO, P3H1, ANXA6, RHOA, TNPO1, TMED9, RPN2, PPP2R1A, RPL27A, RCN1, UMPS, COX5B, AGTRAP, HEBP1, CDC37, ANXA7, BLVRB, DDOST, LMAN2, PARK7, UBE2N, RAB7A, CNPY2, EIF3J, ACOT7, PLOD1, CMPK1, EIF4B, ACTN1, EIF4G1, SYK, ACLY, DEK, EIF3B, CDK1, GPX1, PGM2, PLIN3, HNRNPD, LASP1, SGTA, UBA5, MT-CYB, PSMD13, IMPDH1, PPM1G, FBXO22, SND1, APMAP, PRDX1, RAB1B, COX5A, RPS9, EIF5A2, TMED7, BTF3, XRCC6, GBA1, UBE2I, RPS21, PDXK, FOXK1, CBX3, FTH1, SRPRB, CCT6A, RPL18A, PLOD3, PSMD3, SAE1, CYCS, PAK2, GALM, HMBS, RAB2A, CTPS1, HEXA, VDAC1, RPN1, MT-CO2, TSN, CD44, MESD, ARL3, GPD2, HEXB, NUCB1, AHSA1, LIMA1, GSS, G3BP1, ADH5, REEP5, ILF3, TSPO, TXNL1, NQO1, PSPH, GSPT1, PLOD2, PEBP1, RAB11A, NASP, PSME2, THOP1, SNRPD1, TSNAX, CDK6, ALDOC, RBBP4, ARHGDIA, DCPS, PSME1, ADPGK, DHX15, SARNP, HNRNPA1, BTAF1, RPL18, RO60, CDC42, PTBP1, ILF2, NAA15, TPM3, TPD52, ACAA1, RTN4
Column: LSA-2021-01139_TableS4.xls-Sheet1-Unnamed_1

Paper: PMC8321693 (part 3 of 3)
